Source: Rummagene, which extracts columns of genes from supplementary tables. Genes are given as human symbols even where the study used another organism, and not in the table's order.

Genes (1415): NEK6, L3MBTL4, PRKAG2, SPC24, SMARCD1, MED18, MKRN1, TDRKH, IL4I1, ZHX1, TNP2, MED29, HDAC11, TAF3, PBRM1, ELL3, BRD1, SRSF12, SMC1B, SYNCRIP, ZHX2, CDK3, EXOSC9, CSTF1, FBXO10, UBA2, PARP16, SCML4, BRCA2, RECQL5, TNRC6A, UIMC1, PRPF38A, MED1, INTS12, MASTL, FBRS, H2BC13, ATXN3L, BRMS1L, PRDM14, METTL6, TET1, MED9, PIAS4, CDK7, CENPO, ORC1, MEPCE, MED25, BRCC3, FOXO3, BCL11A, PDP1, H2BC1, UTP3, TBP, MLH3, BUB1, POLR2A, CDK9, GATAD2B, TRIM28, BCOR, CUL5, TERB1, CXXC5, BRIP1, TNRC18, CLOCK, HDAC5, TAF1C, SLF1, BCORL1, BRD7, DDX39A, PPP4R3B, SGF29, TRAF7, GTF2A1, HMGN1, ZW10, DNMT3L, POLR2L, RIGI, MTA2, TDRD3, PPP2CA, TSSK6, H3-3B, SIK1, PRMT9, CHD4, SENP8, MYH9, BRWD1, AGO3, CRB2, RMI1, MCM6, MAP3K12, DHX40, FOXA2, MORC4, EIF4A2, PRDM5, MED8, SF3B3, DQX1, SUPT5H, BRPF1, HEXIM2, PRMT5, TCEA1, TAF12, SP100, NFYA, SPOP, KDM5D, SRSF3, SMARCD3, UBR1, ZBTB9, TYW5, EDF1, CHMP6, UCHL5, MDC1, HDGFL3, CDK5, RAD51, SMARCB1, PARP4, ZWILCH, WIZ, FKBP5, MTR, LMNB1, DDX24, CHD1L, RBBP5, GLI1, PBK, EEF1AKMT3, ACTA1, ZNF532, POLR1B, ATXN7, SND1, PARP9, BRD4, PRMT1, H2BC18, MBD2, SAP30L, SCML2, FOXO4, CIITA, PPP4R2, ZCWPW2, CHD8, HELLS, JMJD6, MAEL, FANCM, USP36, SETMAR, PPIB, PHF3, MGMT, TLE2, UBR2, USP17L2, EPC2, TET3, DHX34, KDM8, SET, BRWD3, METTL22, RPS19BP1, SIAH2, MTF2, BCL7A, H1-7, DDX60, NSUN4, SIN3A, RPP25, UTY, NCOA6, NAP1L1, DNMT3B, AFF2, USP16, SUMO3, PRKAG3, MIS12, NPM2, NFYB, BRD8, RFXAP, CBX3, KMT2D, ESCO1, MLLT10, ACTR3B, SMARCC1, PADI2, DHX15, MED30, H2BW2, MBD5, MIS18A, NUCLEOLIN, KAT6B, ING1, CDK12, MECP2, INTS5, CHD2, CHMP2A, SMARCA4, RASD2, C11orf98, STAG2, SUDS3, KDM3A, POLR2K, SIRT3, H3C13, METTL23, WDR5, PIAS1, SP140L, MBD4, NDUFAF5, DHX36, SMN2, PHRF1, USP46, HMG20B, ARID1A, GTF2F1, SFPQ, MORC1, ERCC5, MED11, MORF4L2, CHD7, ZBTB4, RAG1, TNKS2, KAT2A, INTS4, H1-8, SETDB1, KANSL3, BRPF3, H1-0, LMNA, MTERF1, ALKBH2, METTL21C, ZNHIT1, USP51, TAF5L, CCNT1, RPS6KA5, MEAF6, SUB1, TRIM33, FIZ1, ZNF516, PRDM1, CXXC4, DDX6, EAF2, YEATS2, RBMXL1, RBMX, RPRD2, AURKC, TBL1X, METTL27, MATR3, ZCWPW1, TERF2, BAHD1, TAF7, CBX2, NUDT16L1, RECQL, RERE, MED14, EYA4, DHX9, DNAJC2, CECR2, SIRT5, HCFC2, POP7, GLYR1, ATAT1, ASF1B, DAPK3, MCRS1, CHD5, ERCC6L, JADE1, H1-10, DNTTIP2, MNAT1, AURKB, KDM4E, RAI1, DMAP1, YY1AP1, JADE3, WTAP, CELF3, MED24, HNRNPD, BDP1, HIRA, UBE2D3, ZDBF2, TDRD10, HMGB2, H1-2, BRD3, METTL17, SMARCA2, NNMT, SCMH1, TET2, RTF1, CLNS1A, CREG1, UNG, MBD1, CDK8, DHX37, CALCOCO1, PHF21A, APOBEC3A, FIP1L1, MSL2, NASP, NCOA2, PELP1, GFI1B, SUPT6H, TCP1, TAF1B, DDX55, PHF23, HOXC10, AIRE, TMEM121B, SIRT6, TDRD7, ILF3, TFPT, METTL5, DHX35, MYO1C, PRDM11, CAMK4, PYGO1, L3MBTL2, PHF8, LRWD1, TAF4B, CUL4B, EXOSC3, INO80E, A1CF, DICER1, DZIP3, UHRF2, DHX38, MED31, CDY1B, DDX20, SOX15, MCM5, RNF8, DPF1, POLE3, ZBTB38, HIF1AN, DROSHA, NFE2, FMR1, RUNX1, USP13, APOBEC3G, PARP12, HDGFL1, POLR2F, ELOC, ACIN1, ZKSCAN2, TARBP2, PAX9, UBE3A, BUD23, MAZ, BAZ1A, HSPA1B, ART1, HINFP, SETBP1, SMC1A, DHX29, CDKN2A, BCL7B, PHF2, LAS1L, HR, MACROD2, RBBP7, SUPT4H1, PADI3, ADAR, NELFA, ZFP57, MED4, NTMT1, SAFB2, SAP30, DEK, PIAS2, COQ5, AGO2, OARD1, MED27, BUB3, STAG1, EXOSC5, NELFCD, BAZ1B, CBX8, GLMP, KMT5C, MED12, SS18L1, MLLT1, ZNF740, CENPK, HDAC7, IWS1, CENPF, DDX23, DGCR8, UBR3, ATN1, SKA3, CTCF, PARP6, WDR77, TDRD5, TTK, HLTF, PHF19, PNMT, TLE1, CCNT2, RPP25L, AS3MT, TRIM24, PKNOX1, RLIM, PRR14, VRK1, SHPRH, PHF21B, ZMYM3, GTF3C4, UBE2E1, CDC5L, FOXP4, BABAM1, GON4L, CBX6, NSD3, RIOX2, HSPBAP1, TERF1, KAT6A, TMT1A, NELFE, H2AJ, FXR2, PRDM7, H2AX, REC8, PHF7, MIER2, NCOR1, SF3B1, SLBP, FBXO17, CCNK, DDX1, PRKAG1, RSF1, TDRD12, DNAJC1, ZNF638, TEX10, KAT7, CSNK2B, YAF2, CUL4A, JUNB, TDG, CENPL, CPAP, PARG, HMGB3, ZBTB21, UBR4, CSNK2A1, PWWP2B, JMJD7, APOBEC3C, CCNH, PRMT6, MCM2, GLI3, RUVBL1, H1-3, H2AZ1, ZMYM5, CPSF7, SMARCE1, MRGBP, POLR2E, GADD45B, THOC1, ARRB1, ATRX, H2AC21, VIRMA, MTA3, HFM1, EP300, TADA2A, DDX25, PCGF3, LEO1, METTL4, GTF2H2, SMNDC1, EP400, DTX3L, MACROH2A2, NCOA1, PHC3, UBE2H, ENY2, APOBEC4, TMPO, SS18L2, TRDMT1, SENP3, ERI1, PRDM16, DDX49, TAF6, PRKAB2, CHD3, CENPI, KDM5A, METTL21A, RBL1, TDRD9, CHD9, HMG20A, JADE2, CORO1A, FOXP3, CDK2AP1, HJURP, SIRT4, WNT5A, HOXC11, TRIM27, ECE2, YTHDF2, SUV39H1, DNA2, CENPH, SETD3, ASXL1, MBD3, ASH2L, YLPM1, BABAM2, JAK2, SETX, PARP3, MUL1, MTF1, GTF2E2, METTL25, ELP5, RPS6KA3, LBR, DND1, BAZ2B, TLK1, CUL1, BACC1, MYPOP, TOP2A, APOBEC3B, RTEL1, MED15, KLF1, UBE2B, WRN, DDX56, ATXN7L3, BRMS1, PPP4C, ARID2, MTREX, INTS9, TRRAP, HNRNPA1L2, CENPT, CUX1, ATAD2, TCF20, METTL24, SETD6, ABRAXAS1, AEBP2, METTL15, CREBBP, DNAAF10, MSL3, EIF4A1, ATAD2B, DDX50, PHC2, CBL, RRP8, MST1, UBE2N, SIRT7, NSL1, PRDM10, PKM, USP3, DDX47, SFMBT1, WDR48, ELP4, KEAP1, POLQ, SNAPC4, SP140, MTA1, BRDT, ERCC6, RNF40, USP49, HDAC8, EXOSC1, MCM3, ZMYM4, ZNF326, JMJD4, DHX16, ZSCAN21, POLR2D, SBNO1, SETD7, HDAC2, TMT1B, PARP8, TADA3, MORC2, EHMT1, CENPN, ESCO2, YTHDC1, TTF1, GPS2, KMT2A, MPHOSPH8, HIRIP3, ERCC2, VRK2, SETD5, FBXO11, PARP1, ASF1A, RECQL4, CDC73, DOT1L, TAF9, SKIC2, JMJD8, ASXL2, STAT5B, PRM2, SMARCD2, ACTL6B, PPM1G, TLK2, RBM3, SMARCC2, FEN1, JARID2, ZMYM2, ZGPAT, MCM7, MCM4, ERG, MED23, NELFB, FYTTD1, KANSL1, ADPRH, DDX41, RPA3, DDX31, PRMT3, PCGF5, HDAC6, TOP2B, POLR2J3, PCNA, INMT, SKIC8, SIRT2, DPF2, TBXT, YWHAQ, CIT, KIAA1958, DDX46, DHX8, DDX39B, RNF2, PIWIL4, RCBTB1, MSH6, FTSJ3, DCTD, BRCA1, NUDT16, SUV39H2, METTL16, UBE2Q2, CDK1, NAP1L4, THOC3, ACTL6A, BRD9, CHAF1B, TBL1Y, PPHLN1, KDM2A, COP1, NEDD4L, HLCS, DDX3X, ZNF687, CDC6, BRD2, ZRANB3, AURKA, MIDEAS, H2AZ2, CSTL1, GTF3C5, MED16, NSUN5, HDAC3, EIF4A3, ZMYND11, HMGN5, PARP2, METTL14, MED7, DPPA3, TDRD1, NUDT21, ING2, BANF1, UBA7, POLR2C, TNKS, PAXIP1, CUL3, APOBEC3H, NSD2, APOBEC3F, TASOR2, PRKAA1, SIRT1, TAF11, NEK9, SETD1B, INO80B, SENP7, ERBB4, NSD1, AGO4, FOXO1, KDM6B, CDYL, MED20, CDYL2, ATM, COPS2, CENPM, RNF20, PPP4R3A, INTS2, TSPYL2, HNRNPA2B1, KDM4C, KAT8, YEATS4, SUPV3L1, BTAF1, ELP2, ELOA, METTL2A, ELP1, ANP32E, ELOB, CHD6, MAPKAPK3, FSBP, DDX21, ARID1B, SP110, ZNF711, USP21, KIF22, MAP7D3, KDM5B, CTBP2, ARID4A, RNF168, SAE1, ZNF217, KMT2C, UBE2E3, PADI4, ARMCX3, PHF10, MECOM, MSL1, PRDM8, CDY2A, TCEA2, TBL1XR1, PHIP, METTL2B, KDM2B, BPTF, JPT1, ZNF451, NFYC, RNF217, HDAC9, PBX1, CORO2A, DPF3, AKAP1, CHMP1B, CARM1, RALY, EPC1, ELL2, CHMP7, PAG1, SUPT3H, PHF6, PAK2, KMT2E, STK31, DHX30, UBR7, EZH1, CBX7, TERT, CUL2, CENPC, ARIH2, ATF7IP2, ATF7IP, RCOR3, HMGXB3, SMYD2, CPSF6, UBE4A, NSUN3, OGT, CDK13, TOX4, MED13, METTL3, PCGF1, USP11, KDM5C, METTL13, GTF2B, TAF6L, MACROH2A1, H3-5, SKA1, SENP5, USP12, INTS10, RAD54L2, YTHDF1, DDX19A, SPC25, PPARGC1A, SENP6, AFF1, USP15, ERCC3, CSNK2A3, KDM1A, MYBBP1A, DAXX, SKP1, PRM1, TONSL, TIPARP, CHMP2B, DDB2, POLR2J2, CHAF1A, HDGF, MBIP, FUBP3, DDX19B, ASXL3, HMGB1, USP35, NONO, PML, FUS, APOBEC1, HSPA1A, DIDO1, PIAS3, NDC80, H2BC11, ELP3, MAP3K7, SNRNP200, CIRSR, EZH2, ZC3HAV1, G2E3, ZNF787, PWWP3B, DHX33, NAP1L2, PRDM2, AKAP8, HMGN2, FLYWCH1, SAFB, METTL8, LCOR, DDB1, NAA15, HNRNPA0, CDCA7L, EYA1, VCPKMT, ZNF592, TAF10, TOX, PKN1, NSMCE2, CENPP, HDAC1, GTF3C2, BLOC1S1, ING5, CHRAC1, LMNB2, HDGFL2, KDM4B, DDX51, SMARCA5, CENPE, RAD18, UBR5, SETD2, SIN3B, CHMP4B, RUVBL2, ASCL2, ZMYM1, GADD45A, TAF13, NPM1, ZMYND8, MYB, GDAP2, NAP1L3, ZNF597, HPRT1, CRAMP1, SUMO1, HAT1, KMT5B, MPL, PRKDC, DDX4, PRDM4, INTS7, NR0B2, ASH1L, GTF2E1, CDY1, CENPW, H1-6, MED17, PRKAB1, MORF4L1, RBBP4, WDHD1, SMN1, SUPT20H, PHF5A, FBXW9, YTHDC2, ZAR1, ALKBH1, TAF5, PCMT1, COPS5, PRKAA2, MORC3, NSUN6, TRIM13, SRSF9, DDX17, KANSL2, THOC2, KDM1B, HMGN4, MEN1, CCDC71, TAF1A, EYA2, PYGO2, PRDM15, UBN1, HDAC4, INTS8, FBXL19, RFXANK, RAD54L, KDM4D, UBE2T, NFRKB, ADA, PRKCA, SETD1A, BRD10, MYBL1, MRE11, ATR, ACTR8, OGA, ELP6, KDM3B, DDX54, TRIM37, SMARCAL1, ZNF512, TRIM16, METTL18, DDX5, DSN1, NBN, YWHAZ, EXOSC6, RBL2, GTF2H3, INO80D, EED, FKBP1A, EID2, RPA1, APOBEC3D, TIMELESS, SMYD4, PCGF2, CDK17, SUGP2, BCL7C, PAX5, BCL11B, C14orf93, SAP25, LNX1, USP22, WDR82, TAF8, GTF2H1, IGHMBP2, LARP1, PRMT2, SUZ12, TAF7L, CENPQ, ACTB, GSE1, AICDA, PTCD3, CHMP4C, WBP11, AP2A1, TDRD6, RCOR2, SVEP1, NCOA3, CHEK1, TAF1, NAA10, ZSCAN20, RC3H1, COQ3, APBB1, IFIH1, SLTM, DDX28, ZNF200, GTF2H4, ZBTB40, SSRP1, BAZ2A, CHMP5, USP7, TAF15, YWHAB, EXOSC7, EMSY, YWHAE, TASOR, ATF2, YBX2, ALKBH8, BLM, DDX42, ZNF541, PCGF6, BCL6, PHF13, SENP1, AFF3, NUF2, INTS1, FKBP1C, ZHX3, DHX32, POLR2J, SLK, DMTF1, GATAD2A, CENPV, ATOH1, TNP1, L3MBTL1, ZBTB33, PHF11, NSUN2, ZZZ3, CDCA2, CAMKMT, EHMT2, ASCC3, MACROD1, RFX5, CHD1, TADA2B, ACTR5, NUFIP1, UBE2D1, PARP14, RFX4, PARP11, ERCC6L2, ING4, XRN2, SMARCAD1, L3MBTL3, NAA60, RBX1, METTL1, RPS6KA4, KLHDC3, WAC, MLLT3, KAT2B, SOX10, SETD4, MIER3, TAF1L, SCAF4, ZCCHC8, FOXA1, NOC2L, PARP10, FKBP2, SCML1, TADA1, FOXA3, SAP18, UBE2C, FBRSL1, MYSM1, PHF12, NSUN7, DDX11, PRDM6, MAP3K20, TAF2, BCL2, PRMT7, SRCAP, USP34, RYBP, REST, DNMT1, ZFP36, EID1, CXXC1, AGO1, ZNF318, POLR2H, CARHSP1, WDR11, NAT10, GTF2A2, KAT5, METTL9, KMT5A, HOMEZ, SMYD3, ZBTB12, HMGXB4, MED19, TLE4, UBE2I, UBE2M, CDY2B, RING1, DDX27, PSIP1, SATB1, NTMT2, RBM12B, ELL, DDX10, LDB1, MBTD1, SAP130, RIOX1, HCFC1, TAF9B, EYA3, INTS3, PAGR1, ETFBKMT, TOPORS, BAP1, PHC1, SMYD5, MIS18BP1, PPP5C, TRIM66, HMGN3, USP44, RB1, GTF2H5, TRIM5, ACTR6, POLR2B, CENPB, SRSF1, RAG2, SETDB2, WDR4, ASAP1, MYBL2, ORC2, CENPA, PHF20, VPS72, MIER1, SMYD1, ALKBH3, RAD54B, TTF2, STAG3, CHUK, SMARCA1, PHF20L1, MED6, CDA, H2AC25, SFMBT2, LCORL, FABP1, EXOSC8, SERPINE1, CBX4, NCOR2, PHF14, KMT2B, TCEAL9, H2BW1, YTHDF3, BANP, CBX1, CDK2, USF2, CDC34, DHX58, SUPT7L, KNTC1, NR2C1, EID2B, APOBEC2, MYO1B, HUWE1, ING3, PRMT8, ANP32B, PAX6, DNMT3A, RCOR1, PAF1, UBE2A, EXOSC2, CBX5, DDX3Y, MOV10, DDX18, KDM6A, CHTOP, OIP5, ZCCHC4, EXOSC4, PADI1, UBA1, KDM7A, ADPRS, RBM28, FXR1, LARP7, CHMP1A, HP1BP3, PRKCD, RPH3A, BMI1, JMJD1C, STK4, PRDM13, PHF1, HEXIM1, DHX57, POGZ, HELQ, RESF1, SUPT16H, WSB2, SS18, HDAC10, TP53BP1, DDX59, INO80C, TAF4, MAU2, ABRAXAS2, PRDM12, TCF19, CTR9, RNF17, PRKCB, SRC, UHRF1, MED21, ARID4B, POLR2G, DPY30, GTF2F2, KDM4A, INO80, HASPIN, FBL, MBD6, MLLT6, ANP32A, AFF4
Column: JMV-95-0-s002.xlsx-LibrvsS1H_gene_summar-id; JMV-95-0-s002.xlsx-sorted-id

Paper: PMC10952291
